Gene lists read by software from the paper's tables and supplementary files (Rummagene). Names were converted to human gene symbols, whatever the organism studied; row order is not kept.

Genes (1605): RMI2, EDN1, TOPBP1, PSTPIP2, INSIG1, TROAP, FOXC1, SC5D, UCHL3, SARAF, SLC4A3, STK26, SERINC1, HNRNPA0, RCC1, SP140, PRRX2, KIF15, USP53, TUT7, RHNO1, PTGS1, AMOTL2, SGO1, EMB, CDCA3, KCNG1, GPRC5A, CRLF1, GNB3, CLIC3, NDUFC2-KCTD14, TFAP4, COL4A5, LYPLAL1, AK3, CENPK, RPA3, PAK4, GRK6, DLD, PLA2G12A, RIOK3, H3C6, NUP88, SLC29A2, RRM2, RTL8B, RTEL1, GGT5, SMAD7, CNTNAP1, ERCC6L, SKA3, ADGRL4, TNFSF9, CBX2, NME5, FIBCD1, TEAD2, DUS3L, TMEM119, LBH, MYO9B, TRAIP, TRIAP1, TTK, AUNIP, CDCA8, PTPRN, PARP14, RRAGB, LY6E, IL32, AURKB, PRICKLE1, ID2, PIK3IP1, DDIAS, CERS1, SPACA9, BHLHE41, IL1A, DNAJB4, MLLT11, SPAG5, SGIP1, APOE, NGF, DST, RNF26, MAMDC2, CYFIP2, EHF, LIPA, SLC16A2, HAUS8, IMPA2, DCLRE1B, PKNOX2, BAZ1B, DIPK1A, GMFB, MEX3A, POLD1, SMC1A, ABCC3, OSTM1, STK38L, HGF, MAP1LC3B2, ARMCX3, VLDLR, TAX1BP1, RHOQ, TAGLN3, AZIN2, CCDC28B, MMP15, TJP2, PTBP1, ABHD11, VASN, CXCL12, MVK, GBE1, MARCKSL1, CHRM2, ANLN, ALPL, PNMA2, HOMER3, IFI35, AEBP1, CIT, HAUS5, CCDC85C, BTN2A2, LRP11, NETO1, ORAI3, PCBD1, CMBL, CTSC, SLC2A6, POU2F2, COL7A1, KRTAP2-4, MAMLD1, SMOC1, WBP2, GUSB, HERC6, HYAL3, TBK1, RAD51AP1, CHIC2, ZNF277, NUCKS1, PTHLH, TCF3, CCPG1, SLC4A7, TBC1D8B, PASK, GOLGB1, POLA1, TMEM47, MTSS2, SAMD14, FBXO2, CDC25A, AXL, C1orf174, DHRS7, PLAC9, CPEB2, RHBDF2, SULF1, KCNAB2, SRPX, MSX2, MME, UBR7, DAZAP1, TENM3, FAXDC2, COXFA4L3, LDB2, SLC35F5, ATP6V1D, GEM, CIP2A, SSC5D, NASP, MEST, PCDH18, PTGER2, CPA4, DSN1, LRR1, CKAP2L, CREB3L2, HSD3B7, EXOSC9, IRAK2, GAL, GMPR, CYP2E1, KIF11, IER5L, DHFR, NRGN, BRI3BP, DUSP8, ERAP2, CTF1, MSMO1, THOP1, NUP155, CAMKMT, MDC1, GPM6B, DBF4, CMSS1, WDR26, RASD2, GAS2L3, ODF2, OPTN, ARHGAP11B, NAP1L5, TRIM58, NR4A1, PRIM1, PFKFB4, ARHGAP33, BIRC3, AS3MT, NCAPD3, GDF5, GPC2, LIN7A, IFT74, RRAD, SIK1, CDC6, LDAF1, PDCD4, KRABD1, H2BC5, EZH2, ZSWIM6, PGAM2, POLE, TPX2, ING4, GPNMB, TMEM45A, PLK1, TM7SF2, SCARB1, DENND10, RUMY2, CCNL1, NEFH, MMP24OS, NSD2, HNRNPAB, HNRNPUL1, MCM7, ASPHD1, NR2C2AP, FEZ1, IER3, NCF2, FBLN2, TCF7, GPR155, VPS41, ABHD10, H2AC19, TCEAL4, SCARA3, NCAPH2, TWIST1, NCAPD2, CLDN11, TRIM23, REEP6, ID3, CNTRL, H2BC11, BCL2L12, CASP1, RTTN, DLGAP5, RBM24, ANP32E, TFPI2, FILIP1L, SAT1, PTGS2, SPOCK1, IRAK1, NPC1, CLCF1, NLRP10, PRSS23, FYN, DDX39A, WNT16, BLOC1S2, KCNJ8, PARP2, ENPP4, MAP3K7CL, PTN, DCAF15, NRG1, HMMR, ZNF367, CEMIP, SCD, PNPLA8, POLR2A, NXPH4, SCAMP1, WRAP53, PCDHGA10, TEDC1, ZWINT, MDK, MMP16, CCNB1, POLD3, PERP, CPAP, CCDC77, TRIM59, USP13, PNPLA3, ASS1, TYMS, KIF4A, DUSP3, HNRNPA1, P2RX5, PIF1, TNFAIP6, ADAMTS12, NCEH1, PITX1, HNRNPA2B1, GINS3, TTLL7, ADA, DKK2, GAS6, NR2F1, CHAC1, SLC33A2, IFIT3, RCC2, SAP25, EXOSC8, TATDN1, GMNN, NEIL3, TMEM167A, BSCL2, CD46, RAD21, PID1, PPFIA4, ENOSF1, HNRNPL, SMYD3, PODNL1, BNIP3L, NEO1, PDLIM4, FBLN5, LMNB2, BARD1, UBLCP1, PKP2, H2AJ, COL5A3, EYA2, IGFBP6, CLN8, KIAA0319L, JOSD2, PTX3, CTXN1, LACC1, HINT3, SMIM43, FKBP5, LBR, ZNF667, RFX8, GADD45A, PIR, NPTX1, HCFC1, ZSCAN18, SAMD9L, IGF2, TMEM129, CCL2, CBR3, USP18, NFKBIZ, RGS4, ADARB1, LIPG, RAD51D, PSG5, SQSTM1, HSPA2, EME1, GSTA4, PIMREG, KIF20A, FRMD6, TMEM154, SYNGR2, NRP2, HJURP, ACOT11, ERG28, GINS1, FMC1-LUC7L2, RABGAP1L, PSRC1, H4C8, MIS18A, CDK1, SCP2, KNTC1, GLRB, NET1, CLN6, WWC3, SOD2, APOBEC3B, PABPC1L, PCSK1N, TMEM187, TUBA1B, TRIM28, MAPRE2, HOXB5, RCAN1, CNTROB, BORA, PAQR4, STX3, ZWILCH, SLFN12, NEFL, FOLR3, LOXL4, NPTXR, PTCHD4, ASCC3, SMAD6, CYSTM1, PYROXD2, MPC2, TMEM59L, TNFRSF10B, ARHGAP18, WFDC1, LIN9, AFF1, BLZF1, UBE2S, STC2, SH3BGR, MVD, CENPQ, PAGR1, TSPAN9, HMGCR, MUTYH, WFS1, SPON2, RAD51, E2F7, TMEM171, APCDD1L, ERO1A, CEP85, NES, DOT1L, CDC42EP1, PCMTD1, GREM2, ARV1, SAMD11, PCNA, PRRG1, XYLT1, FAM107B, HAPLN3, STING1, CHTF18, FAM219A, MAD2L2, ZNF354A, ARRDC4, DPM3, NUDT4B, LAMC2, FADS1, ID1, VCAM1, CDC37L1, GBP3, ABITRAM, PIM3, TCF4, NUP62, IZUMO4, FAM8A1, PRPF19, HTRA3, SLC9A7, CDCA7L, PAM, MYBL1, GYS1, NUP85, NMRK1, PSMB9, GAMT, RFC5, ORC1, MTCL2, CHMP2B, AAMDC, ASIC1, MAP1LC3A, DNA2, C21orf58, TNFSF4, SYT7, CD58, DTNA, FST, SERPINE2, NUP107, TRPV2, CACNG7, CSPG4, HSD11B1L, NECTIN3, INCENP, LMO7, FOXL1, TLNRD1, GSN, FANCI, TIPIN, BTN3A3, PLD1, NEURL1B, CCDC85A, TEAD4, SEMA3B, GSAP, JAG1, HS2ST1, LAMA1, ATOSA, UGP2, APOL2, DCAF7, KCTD4, NOTCH1, HMGB3, CPNE2, CXADR, SRRM2, TMEM158, FGF11, FGFRL1, LIF, LRRC17, CTHRC1, BUB1B, RNASEH2A, DEPP1, MYO10, CKAP2, KIFC1, MYBL2, FNDC4, SEC11C, SLC7A14, CEP128, BEX4, RFC3, SPC24, BUB1, G0S2, COL18A1, CDH4, MCM2, ARLN, PRR11, CNIH3, INA, TOP3A, RAD54L, PSMB10, MASTL, MCM6, SHCBP1, PHETA2, ZNF85, CCNF, SENP1, TVP23B, TOX, PGRMC2, SPC25, SDCBP, SLC20A2, GPC6, C18orf54, GLUL, CPED1, CYLD, CLN5, RAB20, CAP2, PRC1, MPI, NDRG1, TACC3, ARRB2, NDFIP2, CSGALNACT1, KLF9, ANK2, GEMIN4, OLFML2B, CDA, LTBP4, AKR1B1, CCHCR1, DYNC2I2, NUAK1, ITGA10, FADS2, MND1, PLK4, MKI67, SVEP1, TAMALIN, RECQL4, IGIP, CYB5D2, GLRX, F3, RBMX, FANCA, SGO2, NCAPG, ANGPT1, EDA2R, NCOA7, FANCC, FOXM1, NTN4, BRD8, CPQ, MOSPD1, NDP, SNRNP40, GM2A, PIERCE2, TSPAN13, UCHL1, FAS, NXN, TM7SF3, HELLS, LIG4, ARHGAP24, ULBP2, ATG4A, POLE3, OLFML3, CXCL1, SRD5A3, AGO2, EMP2, PCSK5, SUGCT, TCF19, ATP10A, SFPQ, AUTS2, KCNK2, CTSO, LYN, APLP1, CTSS, EREG, STMN3, TMEM38A, GPR146, LTBP2, ITGA11, CCNB2, FKBP1B, KPNA2, CPD, H1-0, SLC17A9, SCPEP1, SERPINB7, NDC80, G2E3, FAM162A, ALDH16A1, RNF144B, PGAM4, SLC1A5, ADCY3, TONSL, LMO4, SF3A2, FANCE, SF1, PHF19, CBX5, MCM8, GJC1, LNPK, TTF2, PCDH7, TMEM255B, RFPL4A, UGCG, CHAF1B, RERE, STXBP6, PSME2, PTRH2, ID4, DTL, OLFM2, TRABD2A, CITED4, EFS, DENND4A, CDH6, NEK2, CELF2, DDR1, SHMT1, XRCC1, HNRNPM, RFWD3, SPRN, PIM1, VAMP2, SLC25A23, DONSON, DSCC1, SNRPB, ILF3, FBXL8, ENPP1, FUCA1, RAD1, KNSTRN, FNDC3B, CPXM1, HK2, POPDC3, TCF21, TMEFF2, NHSL1, CGREF1, KCNJ2, WIPI1, STARD4, ACP3, XRCC3, TIMP3, PIP4K2C, KIF18B, DTYMK, NUSAP1, CEP78, BEX1, POLQ, RELN, COMMD8, CDCA4, ZC3H4, EGF, SOCS1, PLPP3, LACTB, NXT1, EGR1, SLC25A36, MAPRE3, FIBIN, CCDC184, SLC17A5, GPX3, MAD2L1, LZTS1, PDGFRB, GPSM2, SYNGR3, CEACAM19, QTRT2, PDE10A, SUV39H1, BBS2, CORO2B, CCNG1, RWDD2A, CDC45, TIMM10, H2AZ1, WDR76, TZMP1, SLC1A4, DNAJC9, KIF24, KRTAP2-2, TIMP1, TMEM25, ZMAT3, PRPS2, OXTR, ZNF362, CDC42EP4, PRRT2, FXYD5, HES4, TK1, S100A2, PON2, RFC2, MAP1A, GNG2, TXNIP, ZDHHC1, B4GALNT1, SHISAL1, RIGI, CDCA2, ABHD4, BNIP3, PARP8, ARL4C, COL14A1, GLI2, ARL6IP6, VEZT, TIPE1, UCP2, CXCL2, SLIT3, RAB6B, GCH1, S100A4, SSRP1, IFNGR1, CREG1, LURAP1L, DGAT2, CREB3L4, CDKN2B, ADAM33, AMOT, PFAS, MTHFD1, RFC4, MPP2, USO1, MEX3D, MACF1, IRF1, CENPE, NRM, NEMP1, ETFDH, MMP17, ASPM, SETD1B, AMPH, TRERF1, DCHS1, ARL6IP1, BLCAP, CLU, UACA, RUMY3, HDAC9, E2F8, RHBDL1, CDC25B, RASSF4, KCNAB3, HSPA4L, NCAPG2, NFE2L3, SQLE, ARHGEF37, HS3ST3A1, FBN2, TNFAIP3, CTCF, FOXF2, ESPL1, SCD5, ITGA7, FDFT1, NCAPH, NFIX, NETO2, COL15A1, SHFL, DIPK1B, RPL39L, S1PR1, SKIC3, NRBP2, RAB29, ABCA1, DCBLD2, PCNT, CDK2, RHOJ, KCTD15, MCM3, WDR62, TIPE3, CHURC1, DBNDD1, OSR1, HNRNPD, TBX3, SLC7A5, UCN2, PLAAT3, SLC25A4, OIP5, H2AX, HNRNPF, MAN1A1, MCAM, ZNF618, USP11, CACNA1A, CNRIP1, DNMT1, SLIT2, SNX2, SERPINF1, OMA1, CKS2, TRPA1, CAD, PDK1, TCAF2, MATN3, STAC, CLEC14A, CEP55, STARD10, ACTL6A, TNIP1, SLFN11, PGF, PKIB, JAM2, PLA2G4B, NIF3L1, SERPINB2, MAGED4, STC1, ZNF415, SPIN4, PSAP, SMURF2, ANKRD1, NID1, CDKN1A, KIF2C, LPIN1, EGFL7, C1R, DHRS1, HOXB6, ACTC1, YPEL5, NUDT1, GCC2, NAB2, NUF2, C19orf33, RDH5, SERPINI1, ERLIN1, PCDH10, LRRN3, COXFA4L2, SLC43A2, SPHK1, LMNB1, DBF4B, CYP51A1, TNFRSF6B, CARD16, TGFBI, IQGAP3, CCDC134, RASA4B, HASPIN, PDK3, P4HA1, CHCHD7, RAVER1, ZNF226, CENPW, PRR7, H2AZ2, EZR, NAPRT, ICAM1, FZD8, POLE2, CENPA, NR3C2, RRM1, ATP6V0A1, DPH3, LZTS3, UQCC5, ANKRD13A, HOXA3, SIAE, PGM5, HEPH, GRN, PENK, SLC4A8, IDI1, STMN1, RUMY1, PBX1, TUBB, ACSF2, DEK, INKA2, HSD17B14, ESCO2, SQOR, ASF1B, TUBA1C, NAMPT, PITPNC1, AIG1, HS6ST1, DNASE1L1, SP100, NABP1, MAML1, FOXRED2, EMC2, MEIS3, UHRF1, ARSI, HROB, TGFBR2, SLC18B1, C3, PTGES, GINS2, HOXB7, ARHGEF19, RASA4, FBL, ABI3BP, PLEKHG2, H3-3A, CAV2, MAN2A1, PRDM8, WDR4, LYPD1, CEBPZOS, PAPPA, DKK1, PPP1R13L, TEDC2, FBXL7, NCOA5, CENPL, BRCA1, NUDT18, GATA2, CREBBP, RFLNB, GPX7, ZFPM2, TNFRSF19, L1CAM, ENC1, MLPH, SEPHS1, LRRC8C, PARPBP, HIP1, LY6K, CHI3L1, MCM5, TMEM134, TXNDC9, GALNT6, CDCA5, MAZ, MTFR2, OR2W3, CXXC1, SKA1, PSMB8, RNF170, CCNA2, NPW, GNPTAB, SNAI1, ARMH4, PSIP1, WEE1, DIAPH3, CENPU, GPC5, P4HA3, PATZ1, HLA-B, CHAF1A, SOX11, SBSN, EPHX4, RGS12, PKMYT1, KAZALD1, CERS4, SOCS2, MGARP, RHOBTB3, BCL10, PKN3, BMPER, DCK, BBC3, ETV4, STEAP1B, CHEK1, GPRIN1, PRR4, IL11, ILF2, HHIP, EVI5, ADAM23, CIDEA, AKR1B10, CPZ, SDSL, CLDN1, CA9, THOC3, CCDC69, FOXRED1, HMGB1, LIG3, SF3B3, INSIG2, ARHGAP19, TIMELESS, TCOF1, CDKN3, GINS4, EIF4EBP3, SLC22A4, KCNMA1, EVA1A, DHCR7, DCN, COL6A3, H2AC6, PBK, TRIP13, ANP32B, TUBB4B, NUP188, TMSB15A, CBLB, DRAM1, FBXL16, MINDY1, KCTD12, PSEN2, SMAD9, NOL3, RIT1, TUFT1, ATP5IF1, IFI6, SNED1, TP53I11, TOE1, NFKBIE, CTSF, KIF22, FOXF1, TUBB3, TP53INP1, THAP10, FEN1, FAM180A, BUD13, MEX3B, LTA4H, RPL21, UBALD2, MCM4, PSMC3IP, KRTAP2-3, HIF1A, MYO19, GTSE1, TMSB4X, RBM14, SYNJ2, DEPDC1, CALHM2, ZNF714, CDCP1, WASF2, SATB1, MELK, PPP2R5B, FADS3, KRTAP2-1, ZNF219, GASK1B, CRYL1, CDKN2A, HECW2, REEP4, MMP2, MDM2, SLC3A2, DUSP5, KIF18A, HNRNPH3, TAF13, IL1B, RACGAP1, PNRC1, FAM167A, MAP1LC3B, KANK2, ANGPTL4, TMTC1, NDOR1, FANCD2, TEX30, STIL, HIRIP3, PRRC2A, GDF15, HMGN2, BACH1, BIRC5, H4C5, SH3RF2, CDC20, PLEKHA1, FBLN1, C1QTNF1, NKX6-1, CDCA7, NUP43, TDP1, PCYOX1L, UBE2C, UBE2T, KIAA1217, AURKA, CEND1, IL6ST, DSG2, ORC6, TOP2A, PPIC, FBXO5, CEP72, ATP8B1, PTPRM, DUSP6, CDKN1B, MATN2, EEF1A2, LSS, CCND2, RGCC, ADGRB2, BLM, ANKRD34A, CTSK, SLC6A9, SLC67A1, FAM110B, BPGM, RAB26, COL12A1, STK32B, CLSPN, SCOC, H3-3B, NXPE3, PTTG1, TELO2, CXCL8, ODC1, TIGAR, PPRC1, CENPN, FUS, MCUB, NEDD4L, MIS18BP1, CDT1, C4orf46, ITPRID2, COG6, PYGL, EGLN1, FIG4, MCM10, TUBA4A, CLIP3, ORMDL3, JKAMP, AOX1, GBP2, MET, ITGA6, LGALS3BP, P4HA2, HYLS1, ACYP2, TRIM22, H1-2, ITPRIP, CENPF, RPS27L, ALYREF, PPP1R3C, UBTF, GALNT5, SKP2, HAUS4, FES, RRM2B, DEPDC1B, YPEL2, ME1, SDC1, GRWD1, CA12, PLK2, BCAM, HGH1, PPP1R14A, FIRRM, DBNDD2, AKR1C3, CDC25C, TAF6, NDC1, RWDD3, TMPO, SRRT, ARID3B, CYBA, DDX39B, ALDOC, B9D1, KHSRP, SLC7A1, RIDA, CKAP5, ANKRD42, POGLUT3, PER3, CKS1B, DPCD, BAMBI, SNRPA, COL4A1, C12orf76, VRK1, IL6, HNRNPH1, RBPJ, PLA2G4C, SLC38A5, H2BC12, HMGCS1, SLC35A1, ATAD2, STX12, PGBD3, CSKMT, CENPH, DDX11, HMGB2, PIK3C3, TRIM6, SACK1D, SEZ6L2, TGFB2, GCNT2, MYL5, MFAP4, AMPD3, TBX2, CASP3, PCLAF, MOAP1, SCRG1, FOSL1, COX14, CYB5R1, PCOLCE, EPHA5, CDKN2C, UFM1, TMEM201, KNL1, FAM110A, ASAH1, JUP, MXI1, SAPCD2, LRIG1, NTMT1, NDE1, IGFBP7, RNF128, DNAJB9, BRIP1, SMC4, POC1A, ZNF622, SOCS3, FANCG, BTG2, PROS1, XRCC2, KIF14, SESN1, ELN, USP1, SLC1A1, ENO2, DARS2, COL11A1, BCL2L1, PREPL, CSF2, MIDN, RANBP1, C5orf46, PLOD2, TMEM217, LIG1, PCDHGB5, GADD45B, RNF182, FN3K, PTMA, CPE, CENPO, DYNC2LI1, PCYOX1, MXD3, ALDH2, WDHD1, PHF11, PBXIP1, EDNRA, FAAP24, MALL, PALM, DYNLT3, PDGFRA, EXOSC2, H2BC21, CENPM, TICRR, PGK1, SRCAP, IFIT2, CGAS, KLF2, NT5DC2, NPDC1, MARCHF9, POLA2, KLF10, ZC3H12A, ATN1, KLHL13, BGN, CD55, H2AC18, CNOT9, VAV2, COL4A2, RBL1, TGFB1, CDIP1, PHGDH, CASP2, SCFD1, CYGB, LSM2, MMP23B, DCLK2, ARHGAP11A, ANXA4, PRR12, SYF2, ZNF160, SMPD4, TOMM40, MTSS1, FBXO44, FZD7, DPP4, CLDN4, QPCT, H1-10, PHTF1, P2RX6, KIF20B, KIF23, OCIAD2, EXO1, MYOZ2, PANX2, BUB3, SLC39A8, DIRAS3, CRABP2, TAP1, ATOH8, REEP2, LYRM9, NUDT14, MMP10, PLXND1, CENPI, TENT5B, FBXL2, DUT, TMEM204, TMOD2, RPL17-C18orf32, FABP3, QPCTL, AK4, GALNT11, ACTN4, CLGN, ATP6AP2, STAMBPL1, PGPEP1, MARCKS, ADAMTS14, ATP10D, E2F1, ALOX5AP, SUSD1, SULF2
Column: 42003_2022_4369_MOESM4_ESM.xlsx-a_Early_vs_Late_FPKM-Gene_Symbol
Caption: performed RNA sequencing (RNA-seq) using pre-senescent and senescent human diploid fibroblasts (HDFs; Supplementary Data **1**)  Supplementary Data 1

Genes (1567): PHETA2, CASP1, PIF1, RHBDF2, P4HA3, ASIC1, UBE2C, SAMD11, TMEM154, FRMD6, SHISAL1, SHMT1, HHIP, PITX1, MTFR2, CENPQ, TDP1, OLFML3, NET1, BCAM, RPA3, ARSI, DNMT1, NRM, NAP1L5, ZNF622, BTG2, NTN4, CD55, CDCA8, DENND4A, ORC1, UCP2, GM2A, PCLAF, TIPE3, MALL, HNRNPH1, CNIH3, ATOH8, HYLS1, MMP15, SRPX, MATN2, CDIP1, PRR4, RGCC, PSMB9, HMGB1, TAF6, CXCL1, PBK, LIPA, SLC4A3, NES, DLD, ABITRAM, CNRIP1, GPC6, ARMCX3, OIP5, RGS4, PLAC9, PPP1R13L, DHFR, TEAD2, NPTXR, NCAPD2, HOXB5, GALNT5, RBPJ, BTN3A3, MAP1LC3B, RPL17-C18orf32, AMOT, STARD4, ABCA1, PSME2, H2AJ, WDR26, EGLN1, KIF11, CPED1, DYNLT3, FES, H2BC11, ALDH16A1, MND1, LTBP2, TMEM255B, ACTL6A, SLC25A23, ZNF354A, CDK1, SLC3A2, POC1A, CERS4, CDC37L1, TTLL7, STAC, EXO1, SOX11, HSD11B1L, MSX2, CDCA3, MDK, CENPK, CIP2A, PYROXD2, CASP2, TIGAR, PRR11, TEX30, HLA-B, CLGN, PITPNC1, WIPI1, RERE, OR2W3, GDF15, FOXF2, ARHGAP11A, GPX3, ZMAT3, CGREF1, LNPK, GOLGB1, TMEM38A, CENPF, NDP, SNRPA, STARD10, TRAIP, CTF1, TRIM58, NCEH1, PHF19, TROAP, SAPCD2, HEPH, PSTPIP2, NEO1, DPCD, BRD8, S1PR1, GPNMB, PLK4, CIT, RTEL1, ING4, TPX2, IMPA2, TTK, CEBPZOS, LSS, FAM110A, ARHGEF37, PSMC3IP, HK2, EFS, KIF4A, SMAD7, THAP10, KRTAP2-4, MET, H2BC12, GPC2, MARCKSL1, NUAK1, ZNF85, HIF1A, FNDC4, AOX1, CXCL12, TATDN1, TCOF1, MCAM, FADS1, ME1, GSTA4, E2F1, PCDH10, FGFRL1, RFC2, TRIM59, EZR, TMEM158, GINS1, ARL6IP1, BAZ1B, XRCC3, CYB5D2, FAM110B, BUD13, WEE1, BGN, COL4A5, AK3, ZNF714, HIP1, TUBB, IL32, ALYREF, NETO2, LIF, ACTC1, ARLN, LTBP4, DST, CTSC, KCNAB2, CENPN, RHNO1, SMAD9, TYMS, MYL5, OLFML2B, NXPH4, MME, USP1, MATN3, KCNJ8, CA12, KCTD4, WDHD1, PER3, ANKRD42, COL12A1, PDE10A, ADAMTS12, LAMA1, MAZ, TUT7, TUBB3, UQCC5, GRWD1, GINS3, IL1B, BUB3, EMB, CHCHD7, TMEM129, AMOTL2, FBLN5, PTGES, TENT5B, SGIP1, PBXIP1, CHTF18, SESN1, RASA4B, POLD1, CHAF1B, CLDN4, SETD1B, RRAGB, ARHGAP11B, TP53I11, OSR1, MEX3D, CMSS1, TOP3A, QTRT2, WDR4, UCHL1, FIG4, LRP11, TWIST1, PRSS23, DARS2, CCNB2, ABHD4, SLC35A1, COL7A1, PIR, RAB29, OLFM2, TRPA1, VASN, CENPE, DBF4, IFI35, SQLE, PLOD2, JAM2, PATZ1, RECQL4, PDK1, SLC1A5, HSD3B7, DSCC1, C3, PRIM1, SLC7A5, SDC1, SRRM2, DCLK2, HMGB3, COL11A1, POLR2A, EZH2, ALDOC, TRABD2A, ZNF667, H2BC5, ID2, RASSF4, RASA4, IQGAP3, RPL39L, ABHD10, C21orf58, DTNA, TRIM23, MAP1LC3A, EGR1, CLDN1, TGFBI, NUP155, CDKN2B, NPTX1, SLIT2, NUF2, ATP5IF1, VLDLR, TNFSF4, TIMP3, P2RX5, CDCA7L, GINS2, SPC25, KIAA0319L, CCNL1, NCF2, CPE, SF3A2, IRAK2, PHGDH, RUMY1, COL14A1, AZIN2, CTSO, SERPINE2, TM7SF3, NPC1, PSAP, CDC45, HOXB6, MYO19, SATB1, KANK2, NCOA5, HNRNPF, UCN2, CRABP2, PKNOX2, PRRT2, UFM1, CCPG1, GCH1, STMN1, PSEN2, KIF18B, PCDHGB5, TCF3, PAK4, DCBLD2, LPIN1, HIRIP3, NDRG1, ILF3, SEZ6L2, C5orf46, HAUS4, GAMT, KCNG1, ETV4, RCAN1, NME5, ADGRL4, MDC1, BCL10, GTSE1, FZD8, SYF2, OSTM1, ZSCAN18, RIOK3, DCLRE1B, FAAP24, PDGFRB, CORO2B, DOT1L, AMPD3, PRRC2A, RBM14, SLC7A1, GCC2, CLIC3, RHBDL1, RRAD, TRIP13, KNSTRN, B4GALNT1, LAMC2, PGK1, RFWD3, AURKA, CDCP1, PLEKHG2, PRRG1, CNTRL, WFS1, CAV2, RAD54L, SUGCT, CHEK1, CRLF1, LIG4, ERO1A, KNTC1, DTYMK, EEF1A2, PCNT, ZC3H4, ICAM1, MCM2, NEDD4L, NUP43, ATG4A, APLP1, CYGB, CDK2, PTTG1, ASS1, MAPRE3, RAD51, OPTN, GYS1, STING1, WWC3, COL4A2, ZNF362, DCK, TBC1D8B, CSGALNACT1, BUB1B, RAD21, PERP, PFAS, BAMBI, BMPER, KRTAP2-2, PCDHGA10, SPOCK1, NXT1, ITGA10, NFE2L3, SUSD1, CLU, ITGA7, SYT7, ARHGAP33, TTF2, ALPL, KIF2C, ANLN, DDR1, PIP4K2C, SERINC1, NUCKS1, AAMDC, CDKN2A, MINDY1, ASPM, HNRNPA2B1, SERPINB2, GNB3, SHCBP1, EGFL7, TNFAIP3, CREB3L4, TRIM22, DCAF15, NLRP10, HMGCR, CENPM, LYPLAL1, PAPPA, ARRDC4, SBSN, ANKRD13A, BNIP3, BRCA1, SNX2, FBXO44, PARP2, CKS2, GMFB, ARRB2, PLK1, IL11, HCFC1, DPP4, FUS, PAQR4, CTHRC1, TSPAN9, H3-3B, SF1, POLD3, NECTIN3, MMP16, FANCG, B9D1, SMAD6, H1-10, EDN1, PLXND1, BIRC3, PPP2R5B, E2F8, RFPL4A, ZNF618, SCRG1, HNRNPA0, MPI, TUBA1C, COL4A1, MMP10, SLC25A4, TP53INP1, MMP23B, PGAM4, ZNF226, VPS41, GNPTAB, EPHX4, CYBA, EYA2, COL6A3, ABHD11, SHFL, CLN8, POGLUT3, RRM2, TENM3, PRICKLE1, NDE1, SCOC, LBR, RGS12, SP140, CXXC1, SNED1, SERPINB7, RCC2, FBN2, AKR1B10, FAM180A, NAPRT, RPS27L, CARD16, CNTNAP1, TMEFF2, EVA1A, HMMR, CPAP, BBC3, H2AC6, SLC4A8, PNPLA3, CTSS, ZNF367, MPC2, OCIAD2, SULF2, LDB2, PKMYT1, SPON2, CEP128, PHTF1, TUBA4A, CCNG1, PRRX2, PDCD4, JUP, EXOSC8, MXI1, ALDH2, AKR1C3, EXOSC2, ALOX5AP, TMEM25, PNRC1, BCL2L1, COG6, PTRH2, SPACA9, ADA, FADS2, MTCL2, GSAP, DCAF7, CCNA2, CDT1, TOMM40, NR3C2, HERC6, UGP2, TMEM47, FAS, HAPLN3, FEN1, RIT1, PDGFRA, RWDD3, ARID3B, FN3K, HS2ST1, H2AZ2, CEP85, SPHK1, PRPS2, DEPDC1B, BLCAP, REEP2, ZNF277, HDAC9, RNASEH2A, SLC9A7, SLC16A2, PRPF19, HOMER3, BHLHE41, UBLCP1, PRC1, ANKRD1, MOAP1, ARV1, TOPBP1, ELN, MXD3, FAXDC2, NASP, POLQ, LY6K, NDC80, PALM, GLRB, GRK6, APOE, PKIB, SKP2, CEND1, PFKFB4, PSMB8, APOL2, VAMP2, GLUL, PCMTD1, CENPW, LTA4H, ASCC3, IL1A, USP11, CYSTM1, L1CAM, VEZT, SPC24, TNFRSF10B, EDNRA, PGPEP1, SOCS2, NPW, ID4, CREG1, GDF5, DDX11, GAL, AKR1B1, CNOT9, DIAPH3, CEP78, UBTF, MAMLD1, GPSM2, GEM, KIF20B, ADAM23, LMO7, CENPU, TRERF1, REEP4, PIM1, VRK1, NXPE3, NFIX, CBR3, IZUMO4, FOLR3, CLCF1, VAV2, TMTC1, KIF15, RAB26, TCAF2, PTPRM, ACTN4, PSMB10, NDOR1, CENPH, PHF11, KLF9, RHOJ, FBXL2, HS3ST3A1, MLLT11, FBXO2, TK1, CSKMT, KLF10, SGO1, EVI5, HNRNPAB, HNRNPH3, SLC25A36, MCM4, DCN, UCHL3, SEC11C, CYB5R1, NETO1, PREPL, SH3BGR, RABGAP1L, EREG, LOXL4, MTHFD1, ENOSF1, FIBCD1, SLC35F5, SPIN4, TFAP4, CCDC77, ENC1, FKBP5, SLIT3, SAP25, HECW2, SLC1A4, TUBA1B, NCAPD3, INA, MCM3, IER3, PKN3, FOXF1, BBS2, CHAF1A, DNAJC9, REEP6, LIG3, NKX6-1, PIM3, FOXL1, MTSS2, HMGCS1, PNMA2, CTCF, F3, NCOA7, NCAPG2, AGO2, TONSL, CPZ, ODF2, KCNMA1, POLA1, SEPHS1, CDKN3, SYNJ2, SKA3, DSN1, GINS4, TXNDC9, TCF7, NEFL, USP13, TIMM10, ACSF2, CDCA5, S100A4, CPA4, APCDD1L, CSPG4, SDSL, GATA2, FABP3, CCDC184, TCEAL4, FXYD5, AMPH, ETFDH, LZTS3, HNRNPL, TMEM167A, HAUS5, STEAP1B, PRDM8, PGM5, C1orf174, SMPD4, UBE2T, UHRF1, PSIP1, MELK, RFC3, EMC2, SLC17A5, PAM, PID1, ARHGAP18, ILF2, DSG2, PGRMC2, CHURC1, TMEM119, TM7SF2, CXCL2, ACP3, G0S2, CCHCR1, IGF2, DHRS1, HNRNPA1, MCUB, GALNT6, SMC1A, DDX39A, PPIC, SULF1, RPL21, MUTYH, WBP2, MYBL2, RBMX, PSG5, HMGB2, INSIG2, BARD1, PAGR1, GPC5, PCDH7, ANKRD34A, PDK3, C1R, P4HA1, CA9, H1-0, CDC42EP4, SCD, H2AZ1, HES4, TAP1, NEK2, CHI3L1, ZFPM2, FIBIN, CIDEA, KIF18A, FANCD2, CPNE2, CKS1B, SNRPB, NUDT18, TMEM59L, SUV39H1, WNT16, IRF1, NCAPH, GADD45A, SQSTM1, DGAT2, ID3, TEDC2, PASK, MEX3B, SMC4, TRIAP1, NUDT1, NUDT14, LGALS3BP, SOD2, TAMALIN, FGF11, ESPL1, CLDN11, MDM2, PCSK5, TAGLN3, RMI2, TOP2A, NDFIP2, KLF2, COL18A1, FAM107B, SMYD3, KAZALD1, UBR7, DEK, MMP17, IFT74, MFAP4, TICRR, KIF23, CPD, TIMP1, ZWINT, TMEM204, DBF4B, PGF, RELN, HINT3, MGARP, GSN, JKAMP, GMPR, MCM5, QPCTL, PPRC1, TJP2, LACTB, CHRM2, BEX1, CLEC14A, NRGN, PYGL, RAD51D, MAN1A1, PTCHD4, ANXA4, KCTD15, FBXL16, BUB1, NUP188, HTRA3, SCARB1, KIAA1217, ADGRB2, DUSP6, IFIT2, TSPAN13, TNIP1, CCL2, KCNK2, ABCC3, NUP85, LRRN3, FBLN2, TEAD4, TNFRSF6B, BORA, MCM8, LDAF1, TIMELESS, SRCAP, OXTR, MVD, SNAI1, ADAMTS14, TMEM217, RAB6B, SLC4A7, ASF1B, CDC25B, NOL3, TMOD2, USP53, PARP14, EPHA5, LIN9, PCDH18, MEST, TAX1BP1, CEMIP, SEMA3B, AK4, SPAG5, C4orf46, GAS6, RBL1, BIRC5, STX3, PRR12, PLAAT3, NEIL3, NXN, ZWILCH, FBXL8, KNL1, ENO2, CENPA, SLC38A5, FADS3, MAP3K7CL, WASF2, DPH3, FST, HELLS, PLA2G4C, ITPRID2, ARHGAP19, CPXM1, DLGAP5, TOX, COL15A1, SYNGR2, DYNC2LI1, NDUFC2-KCTD14, AUNIP, CHAC1, C12orf76, PPP1R3C, MIDN, QPCT, GMNN, BNIP3L, GPRIN1, BCL2L12, NUSAP1, SOCS1, CPEB2, KIF14, CEP72, UACA, PTGER2, FBXL7, CTSF, RNF128, COX14, STK38L, H2BC21, GPR155, DAZAP1, SDCBP, NEMP1, CTSK, SLC2A6, CDKN2C, AIG1, TMSB15A, NFKBIE, KRTAP2-1, DDX39B, SCP2, MYO9B, RIGI, MARCHF9, CDC25A, CYFIP2, LYPD1, NAMPT, CD58, FOXM1, SLC20A2, CAP2, PPP1R14A, SERPINI1, GEMIN4, SIAE, LIPG, CBLB, MEX3A, NMRK1, MVK, FDFT1, CENPO, MYO10, SIK1, LZTS1, RHOBTB3, SF3B3, CCDC134, KCTD12, TRIM6, CDA, SERPINF1, AFF1, DBNDD2, HSD17B14, NRBP2, ANGPT1, MKI67, FOXC1, DUSP5, FEZ1, PIMREG, BTN2A2, NOTCH1, KIF22, PIK3IP1, HOXA3, CEACAM19, THOC3, KHSRP, FYN, TCF19, IL6ST, RTL8B, FANCE, C1QTNF1, JAG1, UGCG, CLIP3, MAPRE2, TMEM45A, LIN7A, RNF170, KCNAB3, TMEM201, DRAM1, USO1, DDIAS, CDC25C, CDCA4, ATP6V1D, ZSWIM6, TXNIP, PLA2G12A, TRPV2, EGF, NCAPG, CELF2, PCYOX1, PBX1, NUP62, MCM10, SLC43A2, FBL, G2E3, ACYP2, S100A2, FOXRED1, SSRP1, SFPQ, SCFD1, TFPI2, FZD7, CNTROB, EMP2, PODNL1, TMPO, NCAPH2, ERAP2, FAM8A1, DHCR7, CYP51A1, CCNF, DYNC2I2, SLC39A8, IRAK1, GUSB, CKAP2, CPQ, STXBP6, STAMBPL1, PTN, PANX2, FILIP1L, MPP2, SMOC1, CKAP2L, GAS2L3, ATN1, TCF21, HGF, CDCA2, CALHM2, SC5D, ITGA11, ARHGEF19, P2RX6, TMSB4X, LRR1, HASPIN, PLPP3, NAB2, GNG2, ZNF160, CKAP5, LMNB1, EHF, CEP55, ITGA6, INCENP, NR2C2AP, PENK, DIPK1A, TIPIN, CCNB1, ERCC6L, RACGAP1, H2AX, STX12, HOXB7, BLM, GADD45B, ORAI3, CDC6, FANCI, IL6, IFIT3, XYLT1, SRD5A3, MMP2, ZC3H12A, ESCO2, DHRS7, MCM7, PRR7, TNFAIP6, SCPEP1, CREB3L2, MAMDC2, ERLIN1, PCNA, MAP1A, GRN, POLE, GBE1, SLC22A4, ATAD2, GJC1, MAD2L1, RNF26, DNAJB4, CCND2, TUFT1, LYN, STK26, CHMP2B, CBX5, ENPP4, RFC5, DNASE1L1, PTGS2, CDH6, SNRNP40, POLE2, TNFRSF19, LY6E, FOSL1, ANP32B, CLN6, CLN5, AS3MT, PTGS1, PARP8, PARPBP, DKK1, RAB20, SYNGR3, BRI3BP, PCBD1, WFDC1, FAM162A, RFC4, NUP88, IFI6, ARL6IP6, RAD1, ANP32E, CREBBP, CXCL8, MASTL, MYOZ2, SLC6A9, AUTS2, AXL, EIF4EBP3, FNDC3B, CDH4, TAF13, PDLIM4, CYLD, TELO2, RRM2B, SENP1, PON2, RIDA, NPDC1, CACNA1A, MEIS3, SCD5, MTSS1, HYAL3, DUSP8, CYP2E1, HNRNPUL1, TNFSF9, PROS1, GLRX, TBX3, ITPRIP, ULBP2, MAML1, DNA2, SLC29A2, USP18, NEFH, NRG1, BSCL2, PTPRN, YPEL2, RHOQ, CTXN1, RFLNB, BRIP1, PLEKHA1, SLC7A14, CSF2, COMMD8, PTMA, SCAMP1, KIF24, SLC18B1, TIPE1, PCOLCE, SLFN12, ID1, NFKBIZ, BACH1, STC1, ARL4C, AURKB, FANCA, CDC42EP1, HS6ST1, EXOSC9, ZNF219, SLFN11, GLI2, DCHS1, POPDC3, NGF, RAVER1, SGO2, NT5DC2, ARHGAP24, MAD2L2, CDCA7, NABP1, BEX4, DNAJB9, DTL, ATP10A, CENPL, NID1, NTMT1, SLC33A2, SAMD9L, LBH, HSPA2, ACOT11, RAD51AP1, NDC1, SOCS3, CD46, SVEP1, FANCC, GPR146, CAD, HAUS8, TRIM28, KRTAP2-3, LRRC8C, SMIM43, NUP107, HSPA4L, GBP3, DUT, SPRN, STC2, ORMDL3, SMURF2, APOBEC3B, ASPHD1, CCDC85C, GALNT11, LMO4, KIF20A, INSIG1, NRP2, PKP2, SLC1A1, MOSPD1, CBX2, POLE3, ABI3BP, GPX7, ATP8B1, CGAS, RBM24, CDC20, MSMO1, DBNDD1, CDKN1A, TGFB1, OMA1, STIL, ATOSA, CMBL, GGT5, FKBP1B, MARCKS, XRCC2, LSM2, NSD2, GBP2, HJURP, DUS3L, ODC1, KPNA2, HNRNPD, PGAM2, TOE1, SKA1, ANK2, KCNJ2, ENPP1, LIG1, DIRAS3, RASD2, PIK3C3, CLSPN, ATP6V0A1, TVP23B, MCM6, PLK2, PABPC1L, ATP6AP2, ANGPTL4, RNF182, THOP1, POLA2, FOXRED2, RANBP1, DIPK1B, ADARB1, FUCA1, CRYL1, MLPH, SCARA3, ADCY3, SP100, KRABD1, BPGM, MAP1LC3B2, ATP10D, SQOR, DPM3, DUSP3, MAN2A1, IGFBP7, TCF4, MIS18BP1, RRM1, CHIC2, PCYOX1L, PCSK1N, PSRC1, CXADR, RTTN, SAT1, ERG28, EME1, CITED4, RFX8, E2F7, SSC5D, DONSON, CERS1, SACK1D, SLC67A1, PTBP1, GCNT2, CENPI, CAMKMT, TBK1, FMC1-LUC7L2, ORC6, AEBP1, PTX3, KIFC1, BLZF1, DEPDC1, NEURL1B, LRRC17, ZNF415, SLC17A9, NIF3L1, STMN3, PTHLH, IGFBP6, P4HA2, CACNG7, ZDHHC1, TMEM187, LMNB2, HMGN2, BLOC1S2, PLA2G4B, PLD1, ARMH4, RCC1, GASK1B, SH3RF2, FBXO5, ASAH1, TGFB2, GPM6B, IDI1, RNF144B, IFNGR1, NR4A1, VCAM1, PNPLA8, LRIG1, FAM167A, STK32B, POU2F2, SARAF, FBLN1, JOSD2, ADAM33, UBE2S, MIS18A, H3-3A, DKK2, H2AC18, HNRNPM, CDKN1B, KLHL13, WDR62, TMEM171, TACC3, SKIC3, GREM2, CASP3, IGIP, PPFIA4, H1-2, TBX2, NR2F1, MYBL1, TGFBR2, CCDC28B, GPRC5A, EDA2R, TMEM134, WRAP53, SRRT, COL5A3, XRCC1, TUBB4B, RDH5
Column: 42003_2022_4369_MOESM4_ESM.xlsx-c_gomap_genes-OutID; 42003_2022_4369_MOESM4_ESM.xlsx-c_gomap_genes-Gene_Symbol
Caption: performed RNA sequencing (RNA-seq) using pre-senescent and senescent human diploid fibroblasts (HDFs; Supplementary Data **1**)  Supplementary Data 1

Paper: PMC9797495 (part 1 of 3)
